Source: Rummagene, which extracts columns of genes from supplementary tables. Genes are given as human symbols even where the study used another organism, and not in the table's order.

Genes (10): ACE, ACHE, AGTR1, AR, CYP19A1, DHFR, DPP4, FDPS, HMGCR, PTGFR
Column: ijms-26-03761.nxml-Table_3-Human_Protein_Target

Paper: PMC12028240
